Paper: PMC9484406
Source: Rummagene, which extracts columns of genes from supplementary tables. Genes are given as human symbols even where the study used another organism, and not in the table's order.

Column: Data_Sheet_1.docx-1-Gene
Caption: Variant calling files (VCF) related to the analyzed genomic regions were reported in the **Supplementary File**  Click here for additional data file
Genes (20): ABCA7 ADAM10 BIN1 CCNF CLU CSF1R DCTN1 EP300 EPHA1 FERMT2 INPP5D MARK4 NOTCH3 PICALM PLCG2 PSEN1 RIN3 SORL1 TOMM40 ZCWPW1

Column: Data_Sheet_1.docx-2-Gene
Caption: Variant calling files (VCF) related to the analyzed genomic regions were reported in the **Supplementary File**  Click here for additional data file
Genes (11): CR1 ELAVL1 FERMT2 INPP5D MARK2 NOTCH3 OPTN PLCG2 SORL1 SQSTM1 ZCWPW1

Column: Table_1.XLSX-AD_001-Gene; Table_1.XLSX-AD_002-Gene
Caption: Click here for additional data file
Genes (7): CHMP2B FUS MAPT NOTCH3 PSEN1 PSEN2 VCP

Column: Table_1.XLSX-AD_003-Gene
Caption: Click here for additional data file
Genes (14): CHCHD10 CHMP2B CSF1R FUS GRN MAPT MRNIP NOTCH3 OPTN PSEN2 SQSTM1 TBK1 TYROBP VCP

Column: Table_1.XLSX-AD_004_N-Gene
Caption: Click here for additional data file
Genes (37): ABCA7 ABI3 AKT1 CASS4 CD2AP CD33 CHCHD10 CHMP2B CLU CR1 CSF1R ELAVL1 EP300 EPHA1 FERMT2 FIG4 FUS INPP5D MARK4 MRNIP MS4A4A NME8 NOTCH3 OPTN PICALM PLCG2 PSEN2 PTK2B RIN3 SLC24A4 SORL1 SQSTM1 TBK1 TOMM40 TRIP4 VCP ZCWPW1

Column: Table_1.XLSX-AD_005-Gene; Table_1.XLSX-AD_018-Gene; Table_1.XLSX-AD_025-Gene; Table_1.XLSX-AD_029-Gene; Table_1.XLSX-AD_031-Gene; and 1 more
Caption: Click here for additional data file
Genes (7): CHMP2B CSF1R FUS MAPT NOTCH3 PSEN2 VCP

Column: Table_1.XLSX-AD_006_N-Gene
Caption: Click here for additional data file
Genes (37): ABCA7 ABI3 AKT1 BIN1 CASS4 CD2AP CD33 CHCHD10 CHMP2B CLU CR1 CSF1R ELAVL1 EP300 EPHA1 FERMT2 FIG4 FUS INPP5D MAPT MARK4 MRNIP MS4A4A MS4A6E NME8 NOTCH3 OPTN PICALM PLCG2 PTK2B RIN3 SLC24A4 SORL1 SQSTM1 TBK1 TRIP4 ZCWPW1

Column: Table_1.XLSX-AD_007_N-Gene
Caption: Click here for additional data file
Genes (36): ABCA7 ABI3 BIN1 CASS4 CD2AP CD33 CHCHD10 CHMP2B CLU CR1 CSF1R DCTN1 EP300 EPHA1 EPHA4 FERMT2 FIG4 FUS INPP5D MARK4 MS4A4A MS4A6E NME8 NOTCH3 OPTN PICALM PLCG2 PTK2B RIN3 SLC24A4 SORL1 TBK1 TOMM40 TRIP4 TYROBP VCP

Column: Table_1.XLSX-AD_008-Gene
Caption: Click here for additional data file
Genes (7): CHMP2B FUS MAPT NOTCH3 OPTN PSEN2 VCP

Column: Table_1.XLSX-AD_009_N-Gene
Caption: Click here for additional data file
Genes (39): ABCA7 ABI3 AKT1 AUP1 BIN1 CASS4 CD2AP CD33 CHCHD10 CHMP2B CLU CR1 CSF1R ELAVL1 EP300 EPHA1 FERMT2 FIG4 FUS HTRA2 INPP5D MARK4 MRNIP MS4A4A NME8 NOTCH3 OPTN PICALM PLCG2 PSEN2 PTK2B RIN3 SLC24A4 SORL1 SQSTM1 TBK1 TRIP4 VCP ZCWPW1

Column: Table_1.XLSX-AD_010_N-Gene
Caption: Click here for additional data file
Genes (42): ABCA7 ABI3 AKT1 APP AUP1 BIN1 CASS4 CD2AP CD33 CHCHD10 CHMP2B CLU CR1 CSF1R ELAVL1 EP300 EPHA1 EPHA4 FERMT2 FIG4 FUS HTRA2 INPP5D MARK4 MRNIP MS4A4A MS4A6E NME8 NOTCH3 OPTN PICALM PLCG2 PSEN2 PTK2B RIN3 SLC24A4 SORL1 SQSTM1 TBK1 TOMM40 TRIP4 VCP

Column: Table_1.XLSX-AD_011-Gene
Caption: Click here for additional data file
Genes (6): CHMP2B CSF1R FUS MAPT NOTCH3 VCP

Column: Table_1.XLSX-AD_012-Gene; Table_1.XLSX-AD_027-Gene
Caption: Click here for additional data file
Genes (8): CHMP2B CSF1R FUS MAPT NOTCH3 PSEN1 PSEN2 VCP

Column: Table_1.XLSX-AD_013-Gene; Table_1.XLSX-AD_023-Gene
Caption: Click here for additional data file
Genes (6): CHMP2B CSF1R FUS NOTCH3 PSEN2 VCP

Column: Table_1.XLSX-AD_014_N-Gene
Caption: Click here for additional data file
Genes (41): ABCA7 ABI3 AKT1 AUP1 CASS4 CD2AP CD33 CHCHD10 CHMP2B CLU CR1 DCTN1 ELAVL1 EP300 EPHA1 FERMT2 FIG4 FUS HTRA2 INPP5D MAPT MARK4 MRNIP MS4A4A MS4A6E NME8 NOTCH3 OPTN PICALM PLCG2 PSEN1 PTK2B RIN3 SLC24A4 SORL1 SQSTM1 TBK1 TOMM40 TRIP4 VCP ZCWPW1

Column: Table_1.XLSX-AD_015-Gene
Caption: Click here for additional data file
Genes (12): CCNF CHCHD10 CHMP2B FIG4 FUS MRNIP NOTCH3 OPTN PSEN2 SQSTM1 TBK1 VCP

Column: Table_1.XLSX-AD_016-Gene; Table_1.XLSX-AD_034-Gene
Caption: Click here for additional data file
Genes (6): CHMP2B CSF1R FUS MAPT NOTCH3 PSEN2

Column: Table_1.XLSX-AD_017-Gene; Table_1.XLSX-AD_021-Gene; Table_1.XLSX-AD_037-Gene; Table_1.XLSX-AD_038-Gene; Table_1.XLSX-AD_039-Gene; and 5 more
Caption: Click here for additional data file
Genes (12): CHCHD10 CHMP2B CSF1R FUS MAPT MRNIP NOTCH3 OPTN PSEN2 SQSTM1 TBK1 VCP

Column: Table_1.XLSX-AD_019-Gene
Caption: Click here for additional data file
Genes (5): CHMP2B CSF1R FUS NOTCH3 PSEN2

Column: Table_1.XLSX-AD_020-Gene; Table_1.XLSX-AD_059-Gene
Caption: Click here for additional data file
Genes (14): CCNF CHCHD10 CHMP2B CSF1R FIG4 FUS MAPT MRNIP NOTCH3 OPTN PSEN2 SQSTM1 TBK1 VCP

Column: Table_1.XLSX-AD_022_N-Gene
Caption: Click here for additional data file
Genes (39): ABCA7 ABI3 AUP1 BIN1 CD2AP CD33 CHCHD10 CHMP2B CLU CR1 CSF1R ELAVL1 EP300 EPHA1 FERMT2 FIG4 FUS HTRA2 INPP5D MAPT MARK2 MARK4 MRNIP MS4A4A NME8 NOTCH3 OPTN PICALM PLCG2 PSEN2 PTK2B RIN3 SLC24A4 SORL1 SQSTM1 TBK1 TOMM40 TRIP4 VCP

Column: Table_1.XLSX-AD_024-Gene
Caption: Click here for additional data file
Genes (6): CHMP2B FUS MAPT NOTCH3 PSEN2 VCP

Column: Table_1.XLSX-AD_026-Gene
Caption: Click here for additional data file
Genes (7): CHMP2B FUS ITM2B NOTCH3 PSEN2 TREM2 VCP

Column: Table_1.XLSX-AD_028_N-Gene
Caption: Click here for additional data file
Genes (37): ABCA7 ABI3 BIN1 CD2AP CD33 CHCHD10 CHMP2B CLU CR1 CSF1R DCTN1 ELAVL1 EP300 EPHA1 FERMT2 FIG4 FUS INPP5D MARK4 MRNIP MS4A4A NME8 NOTCH3 OPTN PICALM PLCG2 PSEN2 PTK2B RIN3 SLC24A4 SORL1 SQSTM1 TBK1 TOMM40 TRIP4 VCP ZCWPW1

Column: Table_1.XLSX-AD_030-Gene
Caption: Click here for additional data file
Genes (12): CHCHD10 CHMP2B DCTN1 FUS GRN MRNIP NOTCH3 OPTN PSEN2 SQSTM1 TBK1 VCP

Column: Table_1.XLSX-AD_032_N-Gene
Caption: Click here for additional data file
Genes (39): ABCA7 ABI3 BIN1 CASS4 CD2AP CD33 CHCHD10 CHMP2B CLU CR1 CSF1R ELAVL1 EP300 EPHA1 FERMT2 FIG4 FUS GRN INPP5D MAPT MARK4 MRNIP MS4A4A MS4A6E NME8 NOTCH3 OPTN PLCG2 PSEN2 PTK2B RIN3 SLC24A4 SORL1 SQSTM1 TBK1 TOMM40 TRIP4 VCP ZCWPW1

Column: Table_1.XLSX-AD_033-Gene
Caption: Click here for additional data file
Genes (9): CHMP2B CSF1R FUS GRN MAPT NOTCH3 PSEN2 TYROBP VCP

Column: Table_1.XLSX-AD_035-Gene
Caption: Click here for additional data file
Genes (8): CHMP2B CSF1R FUS GRN MAPT NOTCH3 PSEN2 VCP

Column: Table_1.XLSX-AD_040-Gene
Caption: Click here for additional data file
Genes (10): CHMP2B CSF1R FUS GRN MAPT NOTCH3 OPTN PSEN2 TBK1 VCP

Column: Table_1.XLSX-AD_041-Gene
Caption: Click here for additional data file
Genes (9): CHMP2B CSF1R FUS MAPT NOTCH3 OPTN TBK1 TYROBP VCP

Column: Table_1.XLSX-AD_042-Gene
Caption: Click here for additional data file
Genes (11): CHCHD10 CHMP2B CSF1R FUS MAPT MRNIP NOTCH3 OPTN PSEN2 SQSTM1 VCP

Column: Table_1.XLSX-AD_043-Gene
Caption: Click here for additional data file
Genes (9): CHMP2B CSF1R FUS MAPT NOTCH3 OPTN PSEN1 PSEN2 VCP

Column: Table_1.XLSX-AD_044-Gene
Caption: Click here for additional data file
Genes (14): CHCHD10 CHMP2B CSF1R DCTN1 FUS GRN MAPT MRNIP NOTCH3 OPTN PSEN2 SQSTM1 TBK1 VCP

Column: Table_1.XLSX-AD_045-Gene
Caption: Click here for additional data file
Genes (9): CHMP2B FUS MAPT NOTCH3 OPTN PSEN2 TBK1 TREM2 TYROBP

Column: Table_1.XLSX-AD_047-Gene
Caption: Click here for additional data file
Genes (9): CHCHD10 CHMP2B CSF1R FUS MRNIP NOTCH3 OPTN SQSTM1 VCP

Column: Table_1.XLSX-AD_048-Gene
Caption: Click here for additional data file
Genes (11): CHCHD10 CHMP2B FUS MAPT MRNIP NOTCH3 OPTN PSEN2 SQSTM1 TBK1 VCP

Column: Table_1.XLSX-AD_049-Gene
Caption: Click here for additional data file
Genes (8): CHMP2B CSF1R FUS NOTCH3 OPTN PSEN2 TBK1 VCP

Column: Table_1.XLSX-AD_050-Gene
Caption: Click here for additional data file
Genes (11): CHCHD10 CHMP2B CSF1R FUS MRNIP NOTCH3 OPTN SQSTM1 TBK1 UBQLN2 VCP

Column: Table_1.XLSX-AD_052_N-Gene
Caption: Click here for additional data file
Genes (37): ABCA7 ABI3 AUP1 BIN1 CASS4 CD2AP CD33 CHCHD10 CHMP2B CR1 ELAVL1 EP300 EPHA1 FERMT2 FIG4 FUS HTRA2 INPP5D MARK4 MRNIP MS4A4A MS4A6E NME8 NOTCH3 OPTN PICALM PLCG2 PSEN2 PTK2B RIN3 SLC24A4 SORL1 SQSTM1 TOMM40 TRIP4 VCP ZCWPW1

Column: Table_1.XLSX-AD_053-Gene
Caption: Click here for additional data file
Genes (12): CHCHD10 CHMP2B CSF1R FUS GRN MAPT NOTCH3 OPTN PSEN1 PSEN2 TBK1 VCP

Column: Table_1.XLSX-AD_054-Gene; Table_1.XLSX-AD_076-Gene
Caption: Click here for additional data file
Genes (12): CHCHD10 CHMP2B CSF1R DCTN1 FUS MAPT MRNIP NOTCH3 OPTN PSEN2 SQSTM1 VCP

Column: Table_1.XLSX-AD_055-Gene
Caption: Click here for additional data file
Genes (12): CHCHD10 CHMP2B CSF1R FUS MAPT MRNIP NOTCH3 OPTN PSEN1 PSEN2 SQSTM1 VCP

Column: Table_1.XLSX-AD_056-Gene
Caption: Click here for additional data file
Genes (9): CHCHD10 CHMP2B FUS MAPT NOTCH3 OPTN PSEN2 TBK1 VCP

Column: Table_1.XLSX-AD_057-Gene
Caption: Click here for additional data file
Genes (15): CHCHD10 CHMP2B CSF1R FIG4 FUS ITM2B MAPT MRNIP NOTCH3 OPTN PSEN1 PSEN2 SQSTM1 TBK1 VCP

Column: Table_1.XLSX-AD_058_N-Gene
Caption: Click here for additional data file
Genes (37): ABCA7 ABI3 AKT1 AUP1 BIN1 CASS4 CD2AP CD33 CHCHD10 CLU CR1 CSF1R EP300 EPHA1 FERMT2 FIG4 FUS HTRA2 INPP5D MARK4 MS4A4A NME8 NOTCH3 OPTN PICALM PLCG2 PSEN2 PTK2B RIN3 SLC24A4 SORL1 TBK1 TOMM40 TP53INP1 TRIP4 VCP ZCWPW1

Column: Table_1.XLSX-AD_060_N-Gene
Caption: Click here for additional data file
Genes (40): ABCA7 ABI3 ADAM10 BIN1 CASS4 CD2AP CD33 CHCHD10 CHMP2B CLU CR1 CSF1R DCTN1 ELAVL1 EP300 EPHA1 FERMT2 FIG4 FUS GRN HTRA2 INPP5D MAPT MARK4 MS4A4A MS4A6E NME8 NOTCH3 OPTN PICALM PLCG2 PSEN2 PTK2B RIN3 SLC24A4 SORL1 TBK1 TRIP4 VCP ZCWPW1

Column: Table_1.XLSX-AD_062_N-Gene
Caption: Click here for additional data file
Genes (37): ABCA7 ABI3 BIN1 CASS4 CD2AP CD33 CHCHD10 CHMP2B CLU CR1 CSF1R DCTN1 EP300 EPHA1 FERMT2 FIG4 FUS INPP5D MARK4 MRNIP MS4A4A NME8 NOTCH3 OPTN PICALM PLCG2 PSEN1 PSEN2 PTK2B RIN3 SLC24A4 SORL1 SQSTM1 TBK1 TRIP4 VCP ZCWPW1

Column: Table_1.XLSX-AD_063-Gene
Caption: Click here for additional data file
Genes (10): CHCHD10 CHMP2B CSF1R FUS MAPT NOTCH3 OPTN PSEN2 TBK1 VCP

Column: Table_1.XLSX-AD_064-Gene; Table_1.XLSX-AD_081-Gene
Caption: Click here for additional data file
Genes (12): CHCHD10 CHMP2B CSF1R FIG4 FUS MAPT MRNIP NOTCH3 OPTN PSEN2 SQSTM1 VCP

Column: Table_1.XLSX-AD_065_N-Gene
Caption: Click here for additional data file
Genes (37): ABCA7 ABI3 ADAM10 AKT1 BIN1 CASS4 CD2AP CHCHD10 CHMP2B CLU CR1 CSF1R ELAVL1 EP300 EPHA1 EPHA4 FERMT2 FIG4 FUS INPP5D MARK4 MS4A4A NME8 NOTCH3 OPTN PICALM PLCG2 PSEN2 PTK2B RIN3 SLC24A4 SORL1 SQSTM1 TBK1 TRIP4 VCP ZCWPW1

Column: Table_1.XLSX-AD_066-Gene
Caption: Click here for additional data file
Genes (11): CCNF CHCHD10 CHMP2B CSF1R FUS MAPT MRNIP NOTCH3 OPTN PSEN2 SQSTM1

Column: Table_1.XLSX-AD_067-Gene
Caption: Click here for additional data file
Genes (15): CCNF CHCHD10 CHMP2B CSF1R DCTN1 FUS GRN MAPT MRNIP NOTCH3 OPTN PSEN2 SQSTM1 TBK1 VCP

Column: Table_1.XLSX-AD_068-Gene
Caption: Click here for additional data file
Genes (12): CCNF CHCHD10 CHMP2B CSF1R FIG4 FUS MAPT MRNIP NOTCH3 OPTN SQSTM1 TBK1

Column: Table_1.XLSX-AD_069-Gene
Caption: Click here for additional data file
Genes (10): CCNF CHCHD10 CHMP2B CSF1R FUS MAPT NOTCH3 OPTN PSEN2 VCP

Column: Table_1.XLSX-AD_070-Gene
Caption: Click here for additional data file
Genes (11): CCNF CHCHD10 CHMP2B CSF1R DCTN1 FUS MAPT NOTCH3 OPTN PSEN2 TBK1

Column: Table_1.XLSX-AD_071-Gene
Caption: Click here for additional data file
Genes (12): CCNF CHCHD10 CHMP2B CSF1R FUS MAPT MRNIP NOTCH3 OPTN PSEN2 SQSTM1 VCP

Column: Table_1.XLSX-AD_074-Gene
Caption: Click here for additional data file
Genes (10): CHCHD10 CHMP2B CSF1R DCTN1 FUS NOTCH3 OPTN PSEN2 SQSTM1 VCP

Column: Table_1.XLSX-AD_075_N-Gene
Caption: Click here for additional data file
Genes (37): ABCA7 ABI3 AKT1 CASS4 CD2AP CD33 CHCHD10 CHMP2B CLU CR1 CSF1R ELAVL1 EP300 EPHA1 EPHA4 FERMT2 FIG4 FUS INPP5D MARK4 MRNIP MS4A4A MS4A6E NME8 NOTCH3 OPTN PICALM PLCG2 PSEN2 PTK2B RIN3 SLC24A4 SORL1 SQSTM1 TBK1 TRIP4 VCP

Column: Table_1.XLSX-AD_077-Gene
Caption: Click here for additional data file
Genes (13): CHCHD10 CHMP2B CSF1R FUS MAPT MRNIP NOTCH3 OPTN PSEN2 SQSTM1 TBK1 TYROBP VCP

Column: Table_1.XLSX-AD_078-Gene
Caption: Click here for additional data file
Genes (13): CCNF CHCHD10 CHMP2B CSF1R DCTN1 FIG4 FUS MAPT NOTCH3 OPTN PSEN2 TARDBP VCP

Column: Table_1.XLSX-AD_079-Gene
Caption: Click here for additional data file
Genes (15): CCNF CHCHD10 CHMP2B CSF1R FIG4 FUS MAPT MRNIP NOTCH3 OPTN PSEN1 PSEN2 SQSTM1 TBK1 VCP

Column: Table_1.XLSX-AD_080_N-Gene
Caption: Click here for additional data file
Genes (36): ABCA7 ABI3 AKT1 BIN1 CASS4 CD2AP CD33 CHCHD10 CHMP2B CR1 CSF1R ELAVL1 EP300 EPHA1 FERMT2 FIG4 FUS INPP5D MARK4 MRNIP MS4A4A MS4A6E NME8 NOTCH3 OPTN PICALM PLCG2 PSEN2 PTK2B RIN3 SLC24A4 SORL1 SQSTM1 TBK1 TRIP4 VCP

Column: Table_1.XLSX-AD_082_N-Gene
Caption: Click here for additional data file
Genes (39): ABCA7 ABI3 BIN1 CASS4 CD2AP CD33 CHCHD10 CHMP2B CLU CR1 CSF1R ELAVL1 EP300 EPHA1 FERMT2 FIG4 FUS INPP5D MAPT MARK4 MRNIP MS4A4A MS4A6E NME8 NOTCH3 OPTN PICALM PLCG2 PSEN2 PTK2B RIN3 SLC24A4 SORL1 SQSTM1 TBK1 TOMM40 TRIP4 VCP ZCWPW1

Column: Table_1.XLSX-AD_083_N-Gene
Caption: Click here for additional data file
Genes (34): ABCA7 ABI3 AKT1 BIN1 CASS4 CD2AP CD33 CHCHD10 CHMP2B CLU CR1 CSF1R ELAVL1 EP300 EPHA1 FERMT2 FIG4 FUS INPP5D MAPT MARK4 MS4A4A NME8 NOTCH3 OPTN PICALM PLCG2 PSEN2 PTK2B RIN3 SLC24A4 SORL1 TRIP4 VCP

Column: Table_1.XLSX-AD_084-Gene
Caption: Click here for additional data file
Genes (12): CCNF CHCHD10 CHMP2B CSF1R FIG4 FUS MAPT NOTCH3 OPTN PSEN2 TBK1 VCP

Column: Table_1.XLSX-AD_085-Gene
Caption: Click here for additional data file
Genes (16): CCNF CHCHD10 CHMP2B CSF1R DCTN1 FIG4 FUS MAPT MRNIP NOTCH3 OPTN PSEN2 SQSTM1 TBK1 TREM2 VCP

Column: Table_1.XLSX-AD_086-Gene
Caption: Click here for additional data file
Genes (12): CHCHD10 CHMP2B CSF1R FIG4 FUS MAPT MRNIP NOTCH3 OPTN SQSTM1 TBK1 VCP

Column: Table_1.XLSX-AD_087_N-Gene
Caption: Click here for additional data file
Genes (33): ABCA7 ABI3 CASS4 CD2AP CD33 CHCHD10 CHMP2B CR1 CSF1R ELAVL1 EP300 EPHA1 FERMT2 FIG4 FUS INPP5D MARK4 MRNIP MS4A4A NME8 NOTCH3 OPTN PICALM PLCG2 PSEN2 PTK2B RIN3 SLC24A4 SORL1 SQSTM1 TOMM40 TRIP4 VCP

Column: Table_1.XLSX-AD_088_N-Gene
Caption: Click here for additional data file
Genes (37): ABCA7 ABI3 AKT1 CD2AP CD33 CHCHD10 CHMP2B CLU CR1 CSF1R DCTN1 EP300 EPHA1 FERMT2 FIG4 FUS INPP5D MAPT MARK4 MRNIP MS4A4A MS4A6E NME8 NOTCH3 OPTN PICALM PLCG2 PSEN2 PTK2B RIN3 SLC24A4 SORL1 SQSTM1 TOMM40 TRIP4 VCP ZCWPW1

Column: Table_1.XLSX-AD_089_N-Gene
Caption: Click here for additional data file
Genes (39): ABCA7 ABI3 AKT1 APP CD2AP CD33 CHCHD10 CHMP2B CLU CR1 CSF1R ELAVL1 EP300 EPHA1 FERMT2 FIG4 FUS GRN HTRA2 INPP5D MAPT MARK4 MRNIP MS4A4A MS4A6E NME8 NOTCH3 OPTN PICALM PLCG2 PSEN2 PTK2B RIN3 SLC24A4 SORL1 SQSTM1 TREM2 TRIP4 VCP

Column: Table_1.XLSX-AD_090_N-Gene
Caption: Click here for additional data file
Genes (40): ABCA7 ABI3 AKT1 AUP1 BIN1 CD2AP CHCHD10 CHMP2B CLU CR1 CSF1R DCTN1 ELAVL1 EP300 EPHA1 FERMT2 FIG4 FUS HTRA2 INPP5D MARK2 MARK4 MRNIP MS4A4A MS4A6E NME8 NOTCH3 OPTN PICALM PLCG2 PSEN2 PTK2B RIN3 SLC24A4 SORL1 SQSTM1 TBK1 TP53INP1 TRIP4 VCP

Column: Table_1.XLSX-AD_091-Gene
Caption: Click here for additional data file
Genes (10): CHCHD10 CHMP2B CSF1R FIG4 FUS MAPT NOTCH3 OPTN PSEN2 VCP

Column: Table_1.XLSX-AD_092-Gene
Caption: Click here for additional data file
Genes (13): CHCHD10 CHMP2B CSF1R FIG4 FUS MAPT MRNIP NOTCH3 OPTN PSEN2 SQSTM1 TBK1 VCP

Column: Table_1.XLSX-AD_093_N-Gene
Caption: Click here for additional data file
Genes (36): ABCA7 ABI3 AKT1 BIN1 CASS4 CD2AP CD33 CHCHD10 CHMP2B CLU CR1 CSF1R EP300 EPHA1 EPHA4 FERMT2 FIG4 FUS INPP5D MARK4 MRNIP MS4A4A NME8 NOTCH3 OPTN PICALM PLCG2 PSEN2 PTK2B RIN3 SLC24A4 SORL1 SQSTM1 TBK1 TRIP4 VCP

Column: Table_1.XLSX-AD_094_N-Gene
Caption: Click here for additional data file
Genes (37): ABCA7 ABI3 BIN1 CASS4 CD2AP CD33 CHCHD10 CHMP2B CLU CR1 CSF1R ELAVL1 EP300 EPHA1 FERMT2 FIG4 FUS INPP5D MAPT MARK2 MARK4 MRNIP MS4A4A NME8 NOTCH3 OPTN PICALM PLCG2 PSEN2 PTK2B RIN3 SLC24A4 SORL1 SQSTM1 TP53INP1 TRIP4 TYROBP

Column: Table_1.XLSX-AD_095_N-Gene
Caption: Click here for additional data file
Genes (38): ABCA7 ABI3 AKT1 BIN1 CASS4 CD2AP CD33 CHCHD10 CHMP2B CLU CR1 CSF1R EP300 EPHA1 FERMT2 FIG4 FUS GRN INPP5D MAPT MARK4 MRNIP MS4A4A NME8 NOTCH3 OPTN PICALM PLCG2 PSEN2 PTK2B RIN3 SLC24A4 SORL1 SQSTM1 TBK1 TRIP4 UBQLN2 VCP

Column: Table_1.XLSX-AD_096_N-Gene
Caption: Click here for additional data file
Genes (33): ABCA7 ABI3 CASS4 CD2AP CHCHD10 CHMP2B CLU CR1 CSF1R ELAVL1 EP300 EPHA1 FERMT2 FIG4 FUS INPP5D MAPT MARK4 MRNIP MS4A4A NME8 NOTCH3 OPTN PICALM PLCG2 PSEN2 PTK2B RIN3 SLC24A4 SORL1 SQSTM1 TRIP4 VCP

Column: Table_1.XLSX-AD_097_N-Gene
Caption: Click here for additional data file
Genes (35): ABCA7 ABI3 AKT1 BIN1 CD2AP CD33 CHCHD10 CHMP2B CLU CR1 EP300 EPHA1 EPHA4 FERMT2 FIG4 FUS INPP5D MARK4 MRNIP MS4A4A NME8 NOTCH3 OPTN PICALM PLCG2 PSEN2 PTK2B RIN3 SLC24A4 SORL1 SQSTM1 TBK1 TP53INP1 TRIP4 ZCWPW1

Column: Table_1.XLSX-AD_098_N-Gene
Caption: Click here for additional data file
Genes (39): ABCA7 ABI3 BIN1 CD2AP CD33 CHCHD10 CHMP2B CLU CR1 CSF1R ELAVL1 EP300 EPHA1 EPHA4 FERMT2 FIG4 FUS GRN HTRA2 INPP5D MARK4 MRNIP MS4A4A MS4A6E NME8 NOTCH3 OPTN PICALM PLCG2 PSEN2 PTK2B RIN3 SLC24A4 SORL1 SQSTM1 TBK1 TRIP4 TYROBP VCP

Column: Table_1.XLSX-AD_099_N-Gene
Caption: Click here for additional data file
Genes (38): ABCA7 ABI3 CASS4 CD2AP CD33 CELF1 CHCHD10 CHMP2B CLU CR1 CSF1R ELAVL1 EP300 EPHA1 FERMT2 FIG4 FUS INPP5D MAPT MARK4 MRNIP MS4A4A MS4A6E NME8 NOTCH3 OPTN PICALM PLCG2 PSEN2 PTK2B RIN3 SLC24A4 SORL1 SQSTM1 TBK1 TP53INP1 TRIP4 VCP

Column: Table_1.XLSX-AD_100_N-Gene
Caption: Click here for additional data file
Genes (35): ABCA7 ABI3 CD2AP CD33 CHCHD10 CHMP2B CLU CR1 CSF1R DCTN1 EP300 EPHA1 FERMT2 FIG4 FUS INPP5D MAPT MARK4 MRNIP MS4A4A NME8 NOTCH3 OPTN PICALM PLCG2 PSEN2 PTK2B RIN3 SLC24A4 SORL1 SQSTM1 TBK1 TOMM40 TRIP4 VCP

Column: Table_1.XLSX-AD_101-Gene
Caption: Click here for additional data file
Genes (14): APP CCNF CHCHD10 CHMP2B CSF1R FUS MAPT NOTCH3 OPTN PSEN1 PSEN2 SQSTM1 TBK1 VCP

Column: Table_1.XLSX-AD_102-Gene
Caption: Click here for additional data file
Genes (15): CCNF CHCHD10 CHMP2B CSF1R DCTN1 FIG4 FUS MAPT NOTCH3 OPTN PSEN1 PSEN2 SQSTM1 TBK1 VCP
